Paper: PMC6377303
Source: Rummagene, which extracts columns of genes from supplementary tables. Genes are given as human symbols even where the study used another organism, and not in the table's order.

Column: NIHMS1504983-supplement-2.xlsx-AR_signature-To
Caption: enrichment analysis (GSEA). An AR signature, created using our previously reported microarrays, GSE60721 (34) (**Supplemental Table 2**)
Genes (396): IFRD1 ZNF277 APC MCM7 PCNA TMED7-TICAM2 USP9Y CAMK2N1 CREBBP POLA2 DTL FOXM1 MCM6 CKS1B CKS2 AURKB COBLL1 ATXN1 PKNOX2 SAT1 SMAD2 MAN1A1 SLC38A6 PFDN4 OPLAH SP2 RASA1 MELK PTPN13 GTF3A NR2C1 ERBIN DUSP10 CDC45 TUSC3 LTBP3 LIN7C TULP4 TIA1 SOCS2 PJA2 BZW2 PAIP1 PRKAG2 PRDX4 APPL1 CDCA3 ZNF529 NACC2 PPIF EIF4EBP1 GOLGA8A CENPU SYNGR3 ASPH PPP1R2 KCNQ2 AZGP1 MDK NEK1 TROAP SH3YL1 PLA2G2A TAF9B CTBS RCAN2 TBC1D4 RRM1 SCAPER CDC20 SLC7A11 RALGPS1 PEX10 MAP4K3 TK1 OCLN MIA3 NAP1L3 ZWINT ATP2B1 MCM4 NFAT5 TRPS1 H2AX GLT8D1 GPER1 PBK NDC80 KLF9 BRCA1 ECT2 OPTN FOXO3 STAG2 PLEKHB1 NUSAP1 UFL1 EIF4E ROCK2 UBE2S GMNN GMCL1 DNMT1 RAD51C IL1RN PTPRR ZCCHC10 FEM1B TANK APOBEC3B KTN1 STX7 FKBP5 CCDC91 ERLIN2 NAMPT SPAST COL5A2 APPBP2 HMMR RRM2 CITED2 TMEM106B VPS45 SSBP2 LPGAT1 ZNF226 PAK2 RAB6D KCNN2 NR2F2 CDC6 MAST4 PRRG1 MEX3C PNMA2 ZWILCH H4C16 CSTF2T KIF15 GINS2 AUTS2 CCNA2 ABHD5 HMGB2 KLK13 SRM TRIP13 SI PLK2 DTYMK NCAPD2 TRAPPC13 KIF5C IDS SH3BP5 LAPTM4B PIMREG ATRX BCHE ATAD2 RLN2 TMPO ALDH5A1 TMEM38B GGPS1 MCM10 UGT2B28 FOXN3 CCNB2 FZD3 PLCB4 PLK1 ABI1 DLGAP5 SUPT7L TGOLN2 NAIP ID1 ABCC2 SMAD4 AURKA MAP1LC3B ZNF652 GNAQ NCOA2 GUF1 RNASEH2A BBIP1 PCLAF MANEA ESPL1 MCTP1 NUMA1 SMN1 FAM13B KAT6B TNKS TPX2 GCC2 KCNQ3 RACGAP1 GGCT CHD1 NR3C2 OPRK1 TMEM144 MFSD6 CENPF PSPC1 TAGLN2 CREBZF FNBP1L DICER1 SEZ6L2 SP3 RSBN1 ALDH6A1 MYBL2 KIF11 GNAI1 RALGAPA1 GRAMD2B CCNB1 SUCLG2 NEK2 LMNB1 BUB1 HTR2C WDR47 GGH TACC3 VPS54 KANK1 NAB1 MCM5 BUB1B MICU2 VEZF1 GASK1B RFC2 PATZ1 KLK2 DHFR PTTG1 SEMA6A KIF4A TOGARAM1 ARHGAP12 MRS2 SNRK PCDH11X ASAP2 FUBP3 RNASE4 SPAG5 CD24 SMARCD3 NREP BIRC5 TCFL5 TNFRSF21 APP ZFP36L1 SLC30A4 UBE2C ATP2C1 NMU CENPA SLC4A4 MYRIP PARPBP NPTN SH3BGRL AGA HJURP LGALS8 FANCI PRC1 KPNA2 GINS1 CDK1 TUBB6 SMC4 MAN1A2 PTPRK SKAP2 RIT1 EPS8 DPYSL2 DAAM1 LRIF1 GPR63 KIF20A FBXL4 TYMS MOAP1 FEN1 ZNF184 DCTN1 UGT2B17 ASPM ZBTB43 CHEK2 DLG1 TOR1AIP1 KDM6A NDC1 NPM1 ZNF43 NCAPG RCBTB1 FERMT2 VPS13B MCM2 APBB2 NTAQ1 LAMP2 ARFGAP3 GPR137B ID3 HMGCS2 RFC3 DNAJB6 ZBTB10 CDC42EP3 ABAT COL6A2 PDE10A GTSE1 DMAC2L GAL SCYL2 RDX HS2ST1 CENPM MED13 PTPRG FBXL5 TOX3 EBP RANBP2 ZSCAN31 MAD2L1 GALNT10 ASF1B DZIP3 ZNF223 DOP1A TMSB15A ITGB3BP RAP1GDS1 TMOD3 CSE1L RPA3 KLK3 REEP4 CENPN ARHGAP5 DENND1B GPSM2 PCYOX1 SLC9D1 ABCG1 ZNF83 TMEM97 ARID4B WDFY3 MPC1 TOP2A RTN1 DDX39A UBE3A SORL1 CEP68 JMJD1C COBL RAD51AP1 CDCA8 PBX1 ROR1 TCF12 PLPP1 UGT2B15 SELENBP1 NET1 OIP5 AGR2 MCM3AP SGPL1 RFC5 TUBA1A SHTN1 NEBL CDKN3 RCOR3
